Paper: PMC6677313
Source: Rummagene, which extracts columns of genes from supplementary tables. Genes are given as human symbols even where the study used another organism, and not in the table's order.

Column: pone.0220244.s010.xlsx-Feuil1-Unnamed_2
Caption: 512 DEGs in endometrium (S3 Table) and 340 DEG in circulating white blood cells (**S4 Table**)  Differentially expressed genes (DEGs) identified in circulating white blood cells of Holstein dairy cows (subclinical endometritis versus healthy; n = 4/condition) at 45–55 days postpartum.(XLSX)  Click here for additional data file
Genes (283): EMC4 ZNF420 POLK MCAM SERPING1 RAB11B DMAC1 HCFC1 C3AR1 KLF15 FOXRED1 SMURF1 IGF2BP3 CHRM5 THAP7 TTC38 CALD1 KIR3DL2 TEX264 CNGA4 DNAH7 CD36 PTER ITPR2 MRAS CPA3 LY6G6D TACC2 ZNF814 DCX SMYD2 TOB1 KIFC2 SEMA3C DUSP5 RYBP ATXN10 ASTN2 OSBPL5 ARID3B DOCK4 ID3 PF4 CCDC141 EFEMP1 TMTC2 SCG5 SLIT3 NRXN1 OSBPL6 MYL12B ANK3 GPR183 ALPK3 KNOP1 DOCK3 MITF CTDSPL PHF21A ZNF133 DYNC1H1 ACVR2B KIAA2013 CEP162 LRRC28 GABRD HMGN5 FCGR3A FKBP1B C3 WDR53 MYRFL ECM1 ZMYND10 AFAP1L2 ZNF280B SYNE2 OSMR COL6A1 CFAP184 LDLRAD3 COX6B1 CLEC6A GADD45G CD300LB ZNF683 TBC1D2 SLC28A3 RGS6 ORC3 VCAM1 CYB5R2 SCARB1 CACNA1D CFH NFYC FAM120B PARD6B PIGR AKR1B1 ECI2 YJU2 ACTL6A ZSCAN12 TMEM35B GGACT CARD10 STARD3 EMC6 POLR1D ADAMTS2 KIF7 SRR TRPM2 NREP PARD3 GALNT2 CLEC4D PTPN18 GP5 SLC1A4 ZNF362 PLXDC2 ADGRB1 CFAP53 CBLB SPAG17 FAM20C ING5 CFB NOTCH4 ZCCHC17 DSC2 PPFIBP1 SELENOP RALBP1 TULP3 HRH1 OSGIN1 C1R GSTM3 GRTP1 RGSL1 STARD10 SNX33 KPNB1 TPM2 CSF1R POU6F2 CFAP100 MR1 SMC1B OR6A2 NRP2 IKBIP TTC5 DMTF1 SRM PLEKHA5 SLC11A2 PDF ERFE COL7A1 CYGB KIF20B CDH1 SLC45A3 MEIS1 TRIM32 MON2 IRAK2 C2 EVA1C DNAJC22 ZBTB40 ASB11 ABHD11 SCRN1 HEG1 BBS4 CXCL12 LTF CXCL8 OSBP2 ARMC10 PPP1R36 MMACHC PRTG SPPL2C CRISP2 PARVB CORO2A NUDT21 ATOH8 KIAA1549L ACMSD CDHR5 TASOR2 OR2M5 CSTB ZNF205 ULK2 RPL38 CD163L1 AQP9 TBC1D9 GRK5 CST6 HSPB8 NUP98 PANX2 KRT80 SIVA1 HEATR1 AOX1 OOEP MRPS35 RRAGD APLP2 TRD FETUB SPRED1 PIGS BDH2 ARHGEF28 PIGQ FAM117A DUSP14 SCAND1 C2orf68 PKP4 SRD5A1 CAMK2A ART5 CYP4F2 GATM MYOF TLR2 OAS1 C2orf80 ZNF667 ABCA3 CPSF4 CD1A PRKCI NMT2 IL15RA DYNLT1 HIF1AN CEP55 TEX29 STX2 MYL6B ZFYVE9 THBS1 IGF2 H2AC1 ETS2 SEPHS2 LHX2 CTNND1 CADPS TEAD3 AHNAK TMEM232 SCPEP1 ECHDC3 KRT78 MTUS1 SALL2 NME1 MAP7D3 GUCY1A2 FMC1 TMEM163 CACUL1 HSPBAP1 ARHGAP32 TRAPPC13 POLR3E CDH10 CCDC92 ATOH1

Column: pone.0220244.s008.xlsx-Feuil1-Gene_Symbol
Caption: (LP, n = 1; FP, n = 1; undetermined, n = 2). Specific primers (**S2 Table**)  Primer sequences used for real time PCR quantification of transcript levels of housekeeping genes (GAPDH, ACTB and TPRG1L) and a selection of differentially expressed genes (DEGs).(XLSX)  Click here for additional data file
Genes (15): SOD2 LTF TLR2 ACTB PRKCI CAT TFF3 C3 TPRG1L GAPDH SOD1 TRAPPC13 CXCL8 PF4 C2

Column: pone.0220244.s009.xlsx-Feuil1-GeneName
Caption: of expression profiles between SCE cows and healthy cows identified 512 DEGs in endometrium (**S3 Table**)  Differentially expressed genes (DEGs) identified in endometrium Holstein dairy cows (subclinical endometritis versus healthy; n = 4/condition) at 45–55 days postpartum.(XLSX)  Click here for additional data file
Genes (416): ZNF77 CPNE5 USP53 UPB1 STT3B SLPI GARNL3 SQOR MAPK8 MAP3K8 PTMA C2CD3 ABHD2 NDP SDAD1 NHERF1 ADAMTS5 TMEM132B CLIP1 COL9A3 CUX2 THNSL1 CASS4 PTBP2 CLIP3 TNK2 GPAT4 HCST CHD3 COL11A1 ARPC3 RASAL1 MEI1 UPK3BL1 UBE2E2 EIF2S2 CHCHD1 NPPC GPD2 ZSCAN2 SPTSSB PRSS23 APP WFDC2 MYADM ITGA8 ZNF292 CMIP S100A10 ATP6V0A2 TPPP ATP6V0A4 RPS3 OSBPL1A TTPA KRT80 CPA6 SDC3 METTL16 SUN5 PRSS12 ASL HNRNPA0 BLM OR2T33 TMEM130 MKRN2 PDGFD PHC2 RANBP1 LRFN5 IL2 GSTM2 SH2D3A GSTM1 LEMD3 CHEK1 SFTPC TRIML2 PAG1 C3 RNF181 TALDO1 EPN2 MYOT CRISPLD1 GNB2 CAMK1D FHL1 SLC7A5 KCNQ1 ABCB1 MAT1A IRAG2 CDKN2C CCDC146 DOK5 SFRP1 ENTPD2 PNKD ARHGAP17 TNFRSF13C MFSD2B SHMT1 COL4A5 GPR143 LRRCC1 TBCA IRS4 CHAF1B RAE1 GPM6A TRA2A ADAMTSL2 AGR2 RCBTB2 CIP2A PLEKHG4 PLPPR1 RPS4X SRGAP2 ADAM33 TTC38 ASAP1 MXD3 TMED9 ACSL1 SLC47A1 PTPRE FHIP1A RGS14 PHC1 MINAR1 GCHFR CACYBP FGD3 PRSS22 SPAG11B RPL9 LMO7 ITGA6 RELN PIK3R4 SORCS1 CEACAM8 ZNF3 ZDHHC1 DCBLD1 SIGLEC14 TAGLN2 TMEFF1 SAA1 CORO2A DDAH1 ZNF32 PCDH17 ATP2C2 LTF DHRS12 CDKN2D SGK2 PDLIM1 CD247 CREB3L2 CA5B WDR17 GSC CALCR PINK1 ROBO2 GLTP N4BP2 GCNT3 RBM4B GSTT4 GPA33 LPIN2 ENKUR DEUP1 LBP SERPINB13 RASL12 BOD1L1 UNC50 SSH2 FCGBP SELE PPARGC1A ADAM23 BIRC7 GNLY MAPKAP1 SPOCK1 CUL5 CCL28 ATAD2 SMKR1 HNRNPDL MIF HIRA DKC1 ZCCHC17 ACLY PLXDC2 KLK10 SOX4 HNRNPM TTC3 BZW2 RAB25 SCARA3 SLF2 RNF123 PLAC8 S100A8 DHRS7 GIMAP1 ZNF711 NPY LAPTM4A CYP27C1 NT5E ILF3 ELL3 LUZP1 CXCR5 TNS4 CNKSR2 ZC3HC1 EYA2 CCL19 RPS27L ANGPTL6 CFB KDM5B GRAMD4 SEMA3A KIAA1549L SEPTIN11 L3MBTL2 BCL2L1 BCL2A1 EMP1 ATP6V1B1 CRIP1 CALM1 PCSK2 CBLN2 GPC5 ADGRA3 GP2 ZZEF1 ANKRD50 LURAP1L ZNF385B KCTD9 SSRP1 PDE11A CAVIN4 TLE6 ZNF507 RAI14 RPL31 PI16 RTN2 HOXB3 IGSF1 RALGPS2 MAP1LC3A CDH2 PNPLA4 HUNK SLC26A4 CASTOR1 PRKCA MARCKSL1 KLF1 SAXO2 ACBD7 IL37 RPL35A TNFRSF11B PHF14 CDK5R1 IQCK ADCY2 TAAR8 PCDH19 LYPD6B MYBBP1A PI3 ANXA6 ELF5 PEX11A REST MYL6B OLFM2 GIMAP6 NPEPL1 SLCO1A2 HNRNPA1 TMC8 HSP90AB1 KCNK12 RASL10B SYNPR HNRNPA2B1 RHOV SEC14L3 DTD1 NRG1 ELF2 PCSK5 RNFT1 CNKSR3 PABPC4 TCF21 SDF2 VEGFD TMEM37 MEGF9 AMPH NOL8 RDH16 ATP8A2 BEND5 EIF3A DIP2B GPATCH4 RNF20 PF4 HDDC2 PHYH BCAT2 HKDC1 MSI1 MATR3 TTC21B SIX1 SLC39A6 FSTL3 NTRK1 FGD4 CA1 AJAP1 AHSG NPM1 ART3 GAR1 XRN2 TCERG1 TBC1D10C AGRP PELP1 WNK3 HMGB1 NPY5R ADGRB1 CTNNA3 STAP2 DMAC1 SLC39A10 SMPD2 BEND6 PDP2 STON2 FFAR2 CDKL2 C2 CRACR2A POGZ KIF5C TIAM1 ERH LEPR RAN FRMD5 SNW1 EPHB2 MAOB HNF4A ADCYAP1R1 LRRC4B GOLT1A ERGIC3 MAPK8IP1 PTCH1 SLC2A8 SNAP23 WDHD1 COCH ATP13A2 LDHA KCNT2 ZC3H13 CCSER1 LRP8 PISD HNRNPU FTO TGFBR1 WNT2B SEPTIN8 CCNI TMEM213 ZBBX TPR MITF PLP1 CDK2AP2 EFNA3 FGF18 SOX5 SCUBE2 KLHL23 TFF3
